Paper: PMC11513727
Source: Rummagene, which extracts columns of genes from supplementary tables. Genes are given as human symbols even where the study used another organism, and not in the table's order.

Column: 10571_2024_1508_MOESM1_ESM.docx-0-Gene; 10571_2024_1508_MOESM1_ESM.docx-1-Gene; 10571_2024_1508_MOESM1_ESM.docx-2-Gene; 10571_2024_1508_MOESM1_ESM.docx-3-Gene; 10571_2024_1508_MOESM1_ESM.docx-4-Gene; and 3 more
Genes (16): HMOX1, CAT, BDNF, NFE2L2, TNF, HMOX2, NLRP3, IL6, GPX1, SOD2, KEAP1, CARD8, IL1B, NOS1, IL6R, GSTP1
